Paper: PMC10332088
Source: Rummagene, which extracts columns of genes from supplementary tables. Genes are given as human symbols even where the study used another organism, and not in the table's order.

Column: 13048_2023_Article_1221.pdf-4-Gene
Genes (13): HSF2BP, MEIOB, MSH5, SPATA22, EXO1, PRDM9, ANKRD31, NBN, DMC1, BRCA2, MSH4, PSMC3IP, SPIDR

Column: 13048_2023_Article_1221.pdf-7-Gene
Genes (5): SMC1B, C14orf39, SYCE1, NHEJ1, REC8

Column: 13048_2023_Article_1221.pdf-15-HSF2BP
Genes (11): MEIOB, HFM1, MCM9, PSMC3IP, ERCC6, EXO1, BRCA2, SPIDR, MSH5, SPATA22, DMC1
